Paper: PMC8275907
Source: Rummagene, which extracts columns of genes from supplementary tables. Genes are given as human symbols even where the study used another organism, and not in the table's order.

Column: 12948_2021_Article_149.nxml--Unnamed_0
Caption: of tirofiban and clopidogrel administration in the same asthma model. As shown in Table **1**  Comparisons between therapeutic effects of tirofiban and clopidogrel in asthmaAirway hyperresponsivenessTotal cell count in BALEosinophil count in BALIL-4IL-5IL-13PF4ECPPlatelet-eosinophil aggregation
Genes (5): IL13 IL4 IL5 PF4 RNASE3
